Paper: PMC12645967
Gene lists read by software from the paper's tables and supplementary files (Rummagene). Names were converted to human gene symbols, whatever the organism studied; row order is not kept.

Column: jvi.01109-25-s0003.xlsx-all_DEgenes-Note_DE_genes_displaying_similar_up-_down-regulation_patterns_across_all_viral_treatments_and_both_HIE_cell_lines_when_treated_with_25-HC_shown_here
Genes (175): ACAT2 ACE2 ACLY ACSL1 ACSS2 ACY1 ADA ADAM8 ADAMTS9 AGO2 AKAP12 AKAP19 ALDOC ANKRD33B ANPEP APOB ARRDC4 ATF3 BBC3 BIRC3 BNIP5 BTNL3 BTNL8 CCDC85B CCL2 CCL20 CDX2 CEBPA CHAC1 CHP2 COL16A1 CREB3L3 CSF1 CXCL1 CXCL2 CXCL3 CXCL8 CYP27A1 CYP4F2 CYP51A1 DDIT3 DHCR24 DHCR7 DKK1 DPP4 DUOXA2 DUSP1 DUSP10 DUSP5 EBP EID3 ERG28 ETS1 FADS1 FADS2 FASN FBXO32 FDFT1 FDPS FGD6 FGF2 FLNC FOSL1 FOXO1 GARS1 GATM GCNT4 GDF15 GLYCTK HDAC9 HMGA1 HMGCR HMGCS1 HMOX1 HPGD ICAM1 ICOSLG ID1 IDI1 IGFBP1 INSIG1 IRAK2 ITGB8 KLHL21 KRT23 LAMC2 LCN2 LIPA LIPG LOC102723996 LSAMP LSS LTB LURAP1L MAF MAFF MALL MEP1B MLXIPL MMAB MRNIP MS4A8 MSMO1 MTHFD2 MVD MVK MYC MYO1A NFKB2 NFKBIA NHERF1 NMNAT2 NPC1L1 OR2I1 PAQR7 PCSK9 PDZK1 PHKG2 PI3 PLA2G4C PLAU PLAUR PNPLA3 PPP1R15A PRR15 PRR15L QPRT REEP6 RELB RIPK2 RNF207 SAV1 SCD SDC4 SELENOP SEMA7A SI SLC1A4 SLC25A1 SLC29A2 SLC35G1 SLC36A1 SLC38A2 SLC39A4 SLC46A1 SLC4A4 SLC52A1 SLC6A19 SLC7A11 SLC7A7 SLC9A3 SMAD3 SMIM24 SMOX SQLE SQSTM1 SREBF2 STARD4 STAT5A TCP11L2 TKFC TM7SF2 TMEM132A TMEM217 TMEM37 TNFAIP3 TNIP1 TRIM29 TXNRD1 VIL1 XPNPEP2 XPOT ZBTB20 ZC3H12A ZSWIM4

Column: jvi.01109-25-s0003.xlsx-all_DEgenes-Unnamed_1
Genes (172): ACAT2 ACE2 ACLY ACSL1 ACSS2 ACY1 ADA ADAM8 ADAMTS9 AGO2 AKAP12 AKAP19 ALDOC ANKRD33B ANPEP APOB ARRDC4 ATF3 BBC3 BIRC3 BNIP5 BTNL3 BTNL8 CCDC85B CCL2 CCL20 CDX2 CEBPA CHAC1 CHP2 COL16A1 CREB3L3 CSF1 CXCL1 CXCL2 CXCL3 CXCL8 CYP27A1 CYP4F2 CYP51A1 DDIT3 DHCR24 DHCR7 DKK1 DPP4 DUOXA2 DUSP1 DUSP10 DUSP5 EBP EID3 ERG28 ETS1 FADS1 FADS2 FASN FBXO32 FDFT1 FDPS FGD6 FGF2 FLNC FOSL1 FOXO1 GARS1 GATM GCNT4 GDF15 GLYCTK HDAC9 HMGA1 HMGCR HMGCS1 HMOX1 HPGD ICAM1 ICOSLG ID1 IDI1 IGFBP1 INSIG1 IRAK2 ITGB8 KLHL21 LAMC2 LCN2 LIPA LIPG LOC102723996 LSAMP LSS LURAP1L MAF MAFF MALL MEP1B MLXIPL MMAB MRNIP MS4A8 MSMO1 MTHFD2 MVD MVK MYC MYO1A NFKB2 NFKBIA NHERF1 NMNAT2 NPC1L1 OR2I1 PAQR7 PCSK9 PDZK1 PHKG2 PI3 PLA2G4C PLAU PLAUR PNPLA3 PPP1R15A PRR15 PRR15L QPRT REEP6 RELB RIPK2 RNF207 SAV1 SCD SDC4 SELENOP SEMA7A SI SLC1A4 SLC25A1 SLC29A2 SLC35G1 SLC36A1 SLC38A2 SLC46A1 SLC4A4 SLC52A1 SLC6A19 SLC7A11 SLC7A7 SLC9A3 SMAD3 SMIM24 SMOX SQLE SQSTM1 SREBF2 STARD4 STAT5A TCP11L2 TKFC TM7SF2 TMEM132A TMEM217 TMEM37 TNFAIP3 TNIP1 TRIM29 TXNRD1 VIL1 XPNPEP2 XPOT ZBTB20 ZC3H12A ZSWIM4

Column: jvi.01109-25-s0003.xlsx-J3-specific_DEgenes_forFigS2-Unnamed_1
Genes (84): ABCA13 ABCG8 ACACA ACSL3 ACSL4 APOA4 ARHGEF38 BAMBI BCAR3 BTN2A2 CA4 CCN2 CFB CFTR CLCN6 CSNK1G1 CYP20A1 CYP2S1 DNAJC17 DRC3 DYNC2H1 ELFN2 ELL3 ELOVL6 EML5 EPAS1 FANCA GAL3ST1 GLTPD2 GMPS HACD2 HEG1 HRAS HS3ST5 ID3 IPO4 KLF2 KLRK1 LDHA LDLR LGALS4 LPIN1 MAB21L4 MAN1A1 MARVELD2 MKI67 MTARC1 MUC2 MUC5B MUCL3 MYOM3 NDST1 NINJ1 NPPB NUDT9 PDE4D PDK1 PDLIM2 PIGX PPARG PPP1R10 RAB4B RASAL1 RPS2 RTN4R SDC3 SIPA1 SLC5A2 SLC9A2 SLFN13 SMO SORBS1 SOS1 ST3GAL5 STBD1 STXBP1 TG TMC4 TMEM41B TP53 TSC22D3 ULK2 ZNF776 ZNF827

Column: jvi.01109-25-s0003.xlsx-DEgenes_forFig7-Note_only_genes_with_adjusted_P_0_05_and_log2FoldChange_absolute_value_0_5_included_here_for_pathway_over-representation_analysis
Genes (1704): AARS1 AASDH ABCA1 ABCA2 ABCA3 ABCB1 ABCB10 ABCC6 ABCG1 ABCG2 ABCG8 ABHD15 ABHD17C ABHD2 ABHD6 ABLIM3 ABTB1 ABTB2 ACAA1 ACAA2 ACACB ACAD11 ACADS ACADSB ACAT2 ACBD4 ACE ACE2 ACER2 ACKR4 ACLY ACO1 ACOT1 ACOT11 ACOT4 ACOX2 ACSL1 ACSL4 ACSS2 ACTBL2 ACTRT3 ACVR1B ACVR2B ACY1 ACY3 ADA ADAM17 ADAM32 ADAM8 ADAMTS9 ADCY9 ADGRA2 ADGRF4 ADGRF5 ADGRG6 ADGRG7 ADH5 ADIPOR2 ADM ADRB1 ADRB2 AFAP1L1 AGAP9 AGMAT AGO2 AGR3 AHNAK2 AIG1 AK7 AKAP12 AKAP17A AKAP19 AKIRIN2 AKR1B1 AKR1B10 AKR1C4 AKR7A2 AKR7A3 AKR7L ALAD ALDH18A1 ALDH1A1 ALDH5A1 ALDOB ALDOC ALK ALOXE3 ALPI AMOTL1 AMZ1 ANGPTL4 ANKLE2 ANKRD10 ANKRD11 ANKRD29 ANKRD33 ANKRD33B ANKRD36C ANKRD40CL ANKRD9 ANKS4B ANO5 ANPEP AP1AR APBA1 APBA3 APOA1 APOB APOBEC3B APOC3 APOL1 APOL3 APOO AQP10 AQP11 AQP3 AQP7 ARC AREG ARG2 ARHGAP18 ARHGAP29 ARHGAP9 ARHGDIG ARHGEF10 ARHGEF2 ARHGEF4 ARID3B ARID5A ARL14 ARL4C ARL5B ARLN ARMCX1 ARNT2 ARRDC2 ARRDC4 ARVCF ASB1 ASB13 ASIC1 ASNS ASPH ATF3 ATF4 ATG13 ATG2A ATG9B ATP13A4 ATP2B1 ATP2B4 ATP8B2 ATRN ATXN1 ATXN2L B3GALT5 B3GNT6 B4GALT1 B4GAT1 BACC1 BACH1 BACH2 BAHCC1 BAZ1A BBC3 BCL10 BCL2L15 BCL3 BCL6 BCO1 BEAN1 BEX2 BHLHA15 BID BIRC3 BMAL2 BMERB1 BMP2K BMP8A BNIP5 BORCS6 BRD8 BRI3BP BRICD5 BRINP3 BTBD19 BTD BTG1 BTN2A2 BTNL3 BTNL8 C11orf68 C11orf91 C11orf96 C12orf56 C17orf107 C17orf67 C1QTNF12 C1orf115 C1orf50 C1orf52 C1orf54 C1orf74 C20orf204 C2CD2L C2CD4A C2orf72 C3 C3orf52 C3orf85 C5 CA13 CA2 CACHD1 CACNA1C CACNA2D3 CACNB4 CACNG8 CAGE1 CALB2 CALCOCO1 CALM1 CALM3 CALML4 CAMK1G CAMK4 CARD9 CAT CAV1 CAVIN4 CBARP CBR1 CBS CCDC112 CCDC13 CCDC149 CCDC163 CCDC170 CCDC183 CCDC51 CCDC80 CCDC85B CCDC9 CCL2 CCL20 CCNL1 CCNP CD1D CD37 CD44 CD55 CD83 CDC14A CDC37 CDC42EP2 CDCA3 CDHR3 CDHR5 CDK20 CDKN1C CDKN2A CDS1 CDV3 CDX2 CEACAM20 CEACAM5 CEACAM7 CEBPA CEBPB CEMIP CENPF CENPK CENPT CENPV CENPVL1 CEP170 CEP295NL CERK CES2 CFAP157 CFI CFLAR CGAS CGNL1 CHAC1 CHD2 CHKA CHMP1B CHP2 CHST10 CHST2 CHST3 CIDEB CILP2 CIMAP1B CISD1 CISH CKAP2L CKAP4 CLCF1 CLCN2 CLCN5 CLDN14 CLDN18 CLDN2 CLDN4 CLEC2D CLIC4 CLIC5 CLIP2 CLIP4 CLRN3 CLYBL CMAS CNOT12 COA7 COG5 COL16A1 COL28A1 COL4A1 COL6A2 COL9A2 CORO2B CORO6 COX6B2 COXFA4 COXFA4L2 CPA4 CPEB3 CPNE5 CPOX CPS1 CPXM2 CRABP2 CRACD CREB3L3 CREB5 CREBRF CRHR2 CRIM1 CRIP1 CRPPA CRTC2 CRYAB CRYBG1 CSF1 CSF2 CSGALNACT2 CSNK1E CSRNP1 CSRNP3 CTH CTNNAL1 CTRB1 CX3CL1 CXCL1 CXCL2 CXCL3 CXCL6 CXCL8 CXCR4 CYBRD1 CYLD CYP27A1 CYP2J2 CYP4F12 CYP4F2 CYP4V2 CYP51A1 CYTH1 CYTH3 DAPP1 DBI DBN1 DCBLD2 DCP2 DDC DDIT3 DDIT4 DEDD2 DEGS2 DENND2C DENND5A DEPP1 DGAT1 DGKE DHCR24 DHCR7 DHDH DHFR2 DHRS11 DHRS4 DHRS4L2 DHRS9 DIRAS2 DKK1 DLEC1 DMGDH DNAH1 DNAJA1 DNAJB5 DNAJB6 DNAJB7 DNAJB9 DNTTIP1 DOLPP1 DPY19L1 DPYD DRAM1 DRAP1 DRD1 DUOX2 DUOXA1 DUOXA2 DUSP1 DUSP10 DUSP19 DUSP5 DUSP7 DUSP8 DYNLT4 E2F7 EBAG9 EBP ECE1 ECH1 ECHDC1 ECT2 EDN1 EFCAB13 EFNA1 EGLN3 EGR3 EHD2 EHHADH EID3 EIF1 EIF2AK3 EIF2S2 EIF4EBP1 ELK3 ELL3 ELOVL5 ELOVL6 EMILIN3 EML5 EMP3 ENC1 ENPP3 ENPP7 ENTPD5 EPB41L2 EPB41L4B EPHA2 EPHB2 EPHX2 EPRS1 EPSTI1 ERAP2 ERG28 ERICH4 ERN1 ERO1A ERO1B ERRFI1 ESAM ESCO2 ESPL1 ESPN ESRRG ETNK2 ETS1 ETV4 ETV5 EVPL EXOSC6 EXTL1 F10 FA2H FAABTP FAAH2 FABP1 FADS1 FADS2 FADS3 FAM124A FAM13A FAM161B FAM167A FAM222A FAM227A FAM241A FAM3B FAM43A FAM47E FAM53C FANCE FASN FASTKD1 FAT2 FBP1 FBXO17 FBXO32 FCHSD2 FCMR FDFT1 FDPS FEM1C FER1L6 FEZ1 FGD5 FGD6 FGF19 FGF2 FGFBP1 FGFR1 FHL2 FHL3 FICD FJX1 FKBP14 FLNC FLRT3 FLVCR2 FN3KRP FNDC3B FNDC4 FOSB FOSL1 FOXC2 FOXD1 FOXL1 FOXN2 FOXO1 FOXO3 FOXQ1 FREM2 FRMD3 FRMD8 FSTL3 FTSJ1 FUOM FUT1 FYB2 FYN FZD5 G0S2 G6PC1 GAB2 GABARAPL1 GADD45B GAL3ST1 GALM GALNT1 GALNT5 GALNT9 GAREM1 GARIN4 GARRE1 GARS1 GAS2L1 GAS7 GATM GBA3 GCAT GCKR GCLC GCLM GCNT1 GCNT4 GCSAM GDA GDF15 GDPD3 GEM GFER GFPT1 GGT1 GIPC2 GJB1 GJB3 GJB4 GJB7 GJC1 GLO1 GLTPD2 GLYCTK GNA11 GOLIM4 GPD1 GPD1L GPIHBP1 GPR176 GPR37L1 GPR39 GPRC5A GPSM1 GPT GPT2 GPX2 GPX3 GRB10 GRB7 GRIN2A GRIP2 GRPEL2 GSTO1 GTF2IRD1 GTPBP1 GTPBP2 GUCA2B GUCY2C GULP1 H1-0 H1-10 H2BC17 H3C14 H3C7 HAP1 HAPLN3 HAPLN4 HBEGF HBP1 HDAC5 HDAC9 HEBP1 HECTD1 HERC4 HERPUD1 HES2 HEY1 HHEX HHLA2 HIC2 HIP1 HIVEP2 HK1 HM13 HMGA1 HMGB2 HMGCR HMGCS1 HMOX1 HNF4A HNF4G HNRNPDL HOMER3 HOXB9 HPGD HPX HRCT1 HS3ST2 HSD17B11 HSD17B12 HSD17B7 HSP90B1 HSPA13 HSPA2 HSPA5 HSPA9 HTRA1 HYAL3 HYKK HYOU1 IARS1 ICA1 ICA1L ICAM1 ICAM2 ICAM4 ICAM5 ICOSLG ID2 ID3 IDH1 IDI1 IER5 IFIT1 IFIT3 IFNGR2 IGDCC4 IGF1R IGFBP1 IGFBP4 IGFL1 IGFN1 IGSF9 IHH IKBKE IL10RA IL11 IL17C IL17RE IL18R1 IL1A IL1B IL1R1 IL1R2 IL20RB IL23A IL2RG IL32 IL6R IL7 INHBE INPP5J INPP5K INSIG1 IPMK IQGAP2 IQSEC2 IRAK2 IRS2 ISG15 ISG20 ISX ITGA2 ITGA7 ITGAM ITGAV ITGB7 ITGB8 ITGBL1 ITM2B ITPKC ITPR1 ITPRIP IYD JAK1 JCAD JMY JUN JUNB KALRN KCNB1 KCNJ3 KCNK1 KCNK15 KCNK5 KCTD14 KCTD3 KDM6B KHDRBS3 KHK KIAA0040 KIAA2013 KIF12 KIF1A KIF21B KIF3C KIF5A KIFC3 KIRREL1 KLC4 KLF11 KLF15 KLF6 KLF9 KLHDC7A KLHDC7B KLHL21 KLHL24 KLHL26 KLHL30 KLHL31 KLK10 KLRK1 KMT5C KPNA7 KRABD3 KRT16 KRT17 KRT6B KSR1 KYNU L1CAM L3MBTL3 L3MBTL4 LAMA3 LAMA4 LAMB3 LAMC2 LAMP3 LAPTM4B LARP6 LAT2 LCK LCN2 LCT LDAF1 LDHA LDLR LDLRAD3 LGALS4 LIF LIMK1 LIPA LIPE LIPG LIPH LIPT2 LMBR1L LMBRD2 LMO3 LMO7 LMTK1 LMTK3 LOC102723996 LOC102724560 LOC114841035 LONP1 LPAR2 LPAR5 LPCAT3 LPIN3 LRATD1 LRATD2 LRP1 LRP8 LRRC19 LRRC28 LRRC3 LRRC4 LRRC66 LRRC75A LRRC8A LRRC8C LRRC8D LRRTM1 LSAMP LSMEM1 LSS LTB LTF LTK LURAP1L LXN LY75 LYPD3 LYST MAF MAFA MAFB MAFF MAFG MAFK MALL MANF MAOA MAOB MAP1B MAP1LC3B MAP2 MAP3K10 MAP3K14 MAP3K20 MAP4K4 MAP4K5 MAP7D1 MARCHF3 MARS1 MATN1 MATN2 MBNL2 MBOAT1 MCM6 MCM7 MDFI ME1 MEF2D MELTF MEP1A MEP1B MESP1 MET METTL27 MEX3B MFGE8 MFHAS1 MGAM MGAT3 MINDY1 MLXIPL MMAB MMD MMP1 MMP10 MMP12 MMP15 MMP21 MMP28 MMP7 MMUT MOB3B MOGAT2 MOGAT3 MON1A MOSPD1 MPC1 MPEG1 MPP1 MRNIP MRPS6 MS4A10 MS4A8 MSANTD3 MSMO1 MTHFD1L MTHFD2 MTMR14 MTURN MTUS2 MUC13 MUC2 MUC20 MUC4 MUC5AC MVD MVK MYADM MYC MYCL MYCN MYDGF MYL5 MYL9 MYLIP MYLK MYO10 MYO15A MYO1A MYO6 MYOM3 MYORG MYPN N4BP1 N4BP3 NAAA NACAD NAGS NAT2 NAV2 NCCRP1 NCF1 NCF2 NCK1 NCOA4 NDE1 NDEL1 NDRG1 NDRG4 NEBL NECAP2 NECTIN4 NEDD4L NEU4 NEURL1B NEURL3 NFKB1 NFKB2 NFKBIA NFKBIB NFKBID NFKBIE NHERF1 NHERF2 NHERF4 NHSL1 NIBAN1 NID1 NIN NIPAL2 NIPSNAP1 NLRC5 NMNAT1 NMNAT2 NOCT NOD2 NOP53 NOXO1 NPC1L1 NPIPA6 NPIPA9 NPNT NPPB NPR1 NPTX1 NR1D1 NR1D2 NR1H3 NR1H4 NR2F6 NR4A2 NRARP NRCAM NRIP3 NSDHL NT5DC4 NTHL1 NTN4 NUAK1 NUCB2 NUDT16 NUDT19 NUDT8 NUP35 NUSAP1 NWD2 NXF1 OAS1 OAT OGT OPLAH OPTN OR2I1 OR52I1 OSBPL7 OSER1 OTOP3 OTUB2 OTUD1 OXTR P2RY2 P4HA1 PAG1 PAIP2 PALM PANK1 PANK3 PANX2 PAQR5 PAQR7 PARD6B PARP10 PARP15 PARP9 PBX4 PCBP3 PCDH7 PCK1 PCSK5 PCSK6 PCSK9 PCYOX1 PCYOX1L PCYT2 PDE10A PDE3B PDE6A PDE7B PDGFB PDIA2 PDIA5 PDK3 PDLIM2 PDLIM7 PDP1 PDP2 PDX1 PDXP PDZK1 PEAR1 PEBP1 PEPD PER1 PEX11A PEX11G PFDN2 PGM3 PGP PGRMC1 PHF13 PHF24 PHGDH PHGR1 PHKA2 PHKG2 PHLDA1 PHLDB2 PI3 PID1 PIERCE2 PIEZO1 PIGS PIK3CD PIM1 PIM3 PISD PITPNB PITPNC1 PITX1 PJA1 PKD1 PKIB PKIG PLA2G12B PLA2G3 PLA2G4C PLAAT4 PLAU PLAUR PLBD1 PLCB3 PLCB4 PLCXD1 PLD1 PLEK2 PLEKHA4 PLEKHG3 PLEKHN1 PLK2 PLK3 PLOD2 PLPP1 PLSCR4 PMAIP1 PMEPA1 PML PMM1 PNP PNPLA3 PNPO PNRC1 POFUT1 POGK POLD2 PON3 POU2F2 POU2F3 POU3F1 PPARGC1B PPFIA3 PPFIBP2 PPIF PPM1H PPM1J PPP1R15A PPP1R15B PPP1R18 PPP1R1C PPP1R3B PPP2R5B PPP2R5D PPRC1 PRDM1 PRR15 PRR15L PRR29 PRSS22 PRSS33 PRUNE2 PRXL2A PSAT1 PSD3 PTAFR PTGES PTPN12 PTPRB PTPRH PTPRR PXK PXMP4 PYGM QKI QPRT RAB11FIP1 RAB11FIP2 RAB15 RAB37 RAB3B RAB3IL1 RAB3IP RAB40B RAB5A RAB8B RAB9A RADIL RAET1L RAI14 RALA RALGDS RAMACL RANGAP1 RAP1B RAP1GAP RAP2B RAPGEF3 RARG RARRES1 RASA3 RASA4B RASD1 RASEF RASGEF1B RASGRP3 RASIP1 RASL11A RASSF2 RASSF6 RB1CC1 RBM24 RBM43 RBP3 RCAN1 RCC2 RCN1 RDH11 RDH5 REEP1 REEP4 REEP6 REG1A REL RELA RELB RELT REXO2 RGCC RGMA RGN RGS11 RGS16 RGS2 RHBDF1 RHBDF2 RHCG RHD RHOBTB1 RHOQ RIMKLB RIMS3 RIMS4 RIPK2 RMDN3 RMND5A RND1 RNF122 RNF128 RNF145 RNF186 RNF207 RNF223 RNF24 RNF43 RNF44 RORA RPAIN RPL28 RPS6KA2 RRAD RSL24D1 RTKN2 RUNX1 RWDD2A S100A2 S100A3 S100P S1PR2 SAA1 SAA2 SALL4 SAMD4A SAMHD1 SARM1 SARS1 SAV1 SBNO2 SC5D SCARB1 SCD SCNN1A SCRN3 SCUBE3 SDC4 SDR16C5 SDR42E1 SDSL SEC14L1 SEC16B SEC24D SELENOK SELENOM SELENOP SEMA4A SEMA4C SEMA4G SEMA6D SEMA7A SERP1 SERP2 SERPINA3 SERPINA5 SERPINB2 SERPINB7 SERPINB8 SERPINB9 SERPINE1 SERPINE2 SESN2 SESN3 SFN SFRP5 SGK2 SGMS2 SH2B3 SH2D1B SH3BGRL3 SH3BP1 SH3TC2 SHC4 SHMT1 SHMT2 SHPK SHROOM2 SIGLEC15 SIN3B SIPA1L3 SIX4 SLC10A5 SLC11A2 SLC12A2 SLC14A1 SLC15A1 SLC15A4 SLC16A13 SLC16A2 SLC16A5 SLC17A4 SLC1A4 SLC1A5 SLC20A1 SLC23A2 SLC25A1 SLC25A10 SLC25A15 SLC25A20 SLC25A34 SLC25A35 SLC25A37 SLC25A43 SLC26A2 SLC26A3 SLC26A6 SLC26A8 SLC27A4 SLC28A1 SLC29A2 SLC2A2 SLC2A6 SLC2A9 SLC30A1 SLC30A10 SLC30A2 SLC30A4 SLC31A1 SLC35D1 SLC35F3 SLC35G1 SLC35G2 SLC36A1 SLC36A4 SLC37A4 SLC38A1 SLC38A2 SLC39A4 SLC3A1 SLC3A2 SLC40A1 SLC43A1 SLC44A2 SLC46A1 SLC46A3 SLC47A2 SLC4A4 SLC4A7 SLC4A8 SLC51B SLC52A1 SLC52A3 SLC5A2 SLC5A3 SLC5A4 SLC5A9 SLC60A2 SLC6A14 SLC6A4 SLC6A6 SLC6A8 SLC6A9 SLC7A1 SLC7A11 SLC7A5 SLC7A7 SLC7A8 SLC9A2 SLC9A3 SLC9A8 SLCO2A1 SLCO2B1 SLCO3A1 SLCO4A1 SLFN11 SLFN5 SLK SLX1B SMAD3 SMIM10L2B SMIM24 SMOC1 SMOX SMPD3 SMURF1 SNAI3 SND1 SNTB1 SNX10 SNX22 SNX30 SNX9 SOAT1 SOCS1 SOCS3 SORD SORL1 SOWAHA SOWAHD SOX4 SOX6 SOX8 SP4 SP5 SP6 SPAG9 SPATA31E1 SPCS3 SPHK1 SPINDOC SPINK1 SPIRE1 SPOCD1 SPRY1 SPRY2 SPTLC3 SQLE SQSTM1 SREBF1 SREBF2 SRP72 SSR2 SSUH2 SSX2IP ST3GAL1 STAP2 STARD4 STAT5A STAT5B STBD1 STC2 STK40 STOM STPG1 STRIP2 STX11 STX18 STX1A STX3 STX5 SUCLG1 SUCO SULT1A1 SULT1A4 SULT1B1 SYBU SYCP3 SYNC SYNE4 SYNGR3 SYNJ2 SYT12 SYT14 SYT7 SYT8 SYTL4 TACC1 TACR2 TACSTD2 TAF4B TANC2 TARS1 TBC1D10A TBC1D15 TBC1D2 TBC1D22B TBC1D8 TBC1D8B TBL1X TBX3 TCEA1 TCEAL3 TCIM TCP11L2 TCTN3 TDP2 TENT5C TEX54 TFE3 TGFA TGFB1 TGIF1 TGIF2 THBD THBS1 THEM6 THEMIS2 THNSL1 THSD7A TIAM1 TICAM1 TIFA TIGD2 TIMM10B TIMP4 TINAGL1 TKFC TLCD5 TLN2 TLNRD1 TLR3 TM4SF1 TM6SF2 TM7SF2 TMC1 TMCO1 TMEM120A TMEM132A TMEM135 TMEM139 TMEM14A TMEM154 TMEM184A TMEM191C TMEM198 TMEM217 TMEM220 TMEM236 TMEM25 TMEM253 TMEM265 TMEM268 TMEM37 TMEM39A TMEM43 TMEM88 TMEM8B TMEM97 TMEM98 TMOD1 TMT1A TMT1B TMTC2 TNFAIP2 TNFAIP3 TNFAIP8 TNFRSF10A TNFRSF10B TNFRSF9 TNFSF13B TNIP1 TNNT2 TOMM40L TOX2 TP53AIP1 TP53BP2 TPBG TPI1 TPRN TRAF1 TRAF2 TRAF3 TREH TREML2 TRIB2 TRIB3 TRIL TRIM14 TRIM25 TRIM29 TRIM3 TRIM46 TRIM8 TRIO TRMT9B TRPV1 TRPV3 TSC22D3 TSHZ1 TSPAN4 TSPAN5 TSPYL2 TTC9 TTYH3 TUBAL3 TVP23C TXNDC5 TXNRD1 TYMP UBA7 UBALD1 UBALD2 UBC UBD UBE2D1 UBE2H UBE2S UBE2Z UBN2 UBQLN4 UBXN11 UCHL1 UCN2 UCP3 UGCG UGDH ULK1 UNC13B UNC5A UNC5CL USP18 USP2 USP36 USP53 USP54 UTP25 VEZT VIL1 VIM VSNL1 VSTM2L VTN VWA1 WARS1 WDR19 WDR45 WDR74 WEE1 WHRN WIPF1 WIPI1 WIPI2 WNT10A WNT7A WNT7B XK XKRX XPNPEP2 XPOT XRN2 YARS1 YBX3 YOD1 YPEL3 YPEL4 YPEL5 ZBTB1 ZBTB10 ZBTB20 ZBTB21 ZBTB25 ZC3H10 ZC3H12A ZC3H12C ZEB1 ZFAND2A ZFAND5 ZFP36 ZFPM1 ZFYVE1 ZG16 ZHX1 ZHX3 ZMIZ2 ZNF114 ZNF165 ZNF185 ZNF267 ZNF286A ZNF292 ZNF365 ZNF43 ZNF460 ZNF469 ZNF470 ZNF487 ZNF488 ZNF502 ZNF512B ZNF697 ZNF841 ZRANB1 ZSCAN2 ZSWIM4 ZSWIM5 ZW10 ZZEF1
